Gene lists read by software from the paper's tables and supplementary files (Rummagene). Names were converted to human gene symbols, whatever the organism studied; row order is not kept.

Genes (8): COL11A1 COL2A1 FBN1 LRP2 OPN1LW RPGR UNC5D ZNF644
Column: jamanetwopen-e2345821.nxml--Gene
Caption: (2.12%) and 121 PTVs of systemic syndrome genes in 327 of 6215 participants (5.26%) (e**Table**)  Overview of PTVs in HM Candidate GenesZNF644COL11A1LRP2UNC5DCOL2A1FBN1OPN1LWRPGR

Genes (74): ABCC6 ADAMTS18 ARL6 ARR3 BBS1 BBS10 BBS12 BBS2 BBS4 BBS5 BBS7 BBS9 BFSP2 BSG CACNA1F CBS CEP290 CFAP418 CNGB3 COL11A1 COL18A1 COL2A1 COL4A3 COL4A5 COL9A1 COL9A2 CPSF1 CRYBA2 CTSH DZIP1 EPHA2 FBN1 GNB3 GPR179 GRM6 GZF1 KCNV2 LOXL3 LRIT3 LRP2 LRPAP1 LTBP2 LZTFL1 MKKS MKS1 MYOC NDUFAF7 NYX OPN1LW OPN1MW OPTN P4HA2 PAX2 PRDM5 PRIMPOL RP1 RP2 RPGR SCO2 SDCCAG8 SLC24A1 SLC39A5 SLITRK6 TMEM67 TNFRSF21 TRIM32 TTC8 TYR UNC5D VSX1 WDPCP XYLT1 ZNF469 ZNF644
Column: jamanetwopen-e2345821-s002.xlsx-eTable_2-eTable_2_Genes_Related_to_HM_According_to_the_OMIM
Caption: eTable 1. Catchment Areas and Schoolchildren Included in the StudyeTable 2. Genes Related to HM According to the OMIMeTable 3. ACMG Classification of 271 Potential Pathogenic Variants eTable 4. Demographic and Genetic Characteristics of HM Individual With Known Variations in HM GeneseTable 5. Demographic and Genetic Characteristics of HM Individual With Known Variations in Eye Syndrome GeneseTable 6. Demographic and Genetic Characteristics of HM Individual With Known Variations in Systemic Syndrome GeneseTable 7. All Potential Pathogenic PTVs in HM GeneseTable 8. All Potential Pathogenic PTVs in Eye Syndrome GeneseTable 9. All Potential Pathogenic PTVs in Systemic Syndrome Genes  Click here for additional data file

Genes (57): ABCC6 ADAMTS18 ARR3 BBS1 BBS10 BBS12 BBS2 BBS4 BBS5 BBS7 BBS9 BFSP2 CACNA1F CBS CEP290 CNGB3 COL11A1 COL18A1 COL2A1 COL9A1 COL9A2 CPSF1 CRYBA2 CTSH DZIP1 EPHA2 FBN1 GPR179 GRM6 KCNV2 LOXL3 LRIT3 LRP2 LTBP2 MKKS MKS1 MYOC NDUFAF7 OPN1LW OPTN P3H2 P4HA2 PAX2 PRIMPOL RP1 RPGR SDCCAG8 SLC24A1 SLC39A5 SLITRK6 TMEM67 TYR UNC5D VSX1 WDPCP ZNF469 ZNF644
Column: jamanetwopen-e2345821-s002.xlsx-eTable_3-Unnamed_14

Genes (58): ABCC6 ADAMTS18 ARR3 BBS1 BBS10 BBS12 BBS2 BBS4 BBS5 BBS7 BBS9 BFSP2 CACNA1F CEP290 CNGB3 COL11A1 COL18A1 COL2A1 COL4A3 COL9A1 COL9A2 CPSF1 CRYBA2 CTSH DZIP1 EPHA2 FBN1 GPR179 GRM6 KCNV2 LOXL3 LRIT3 LRP2 LTBP2 MKKS MKS1 MYOC NDUFAF7 OPN1LW OPTN P3H2 P4HA2 PAX2 PRIMPOL RP1 RPGR SCO2 SDCCAG8 SLC24A1 SLC39A5 SLITRK6 TMEM67 TYR UNC5D VSX1 WDPCP ZNF469 ZNF644
Column: jamanetwopen-e2345821-s002.xlsx-eTable_3-Unnamed_17; jamanetwopen-e2345821-s002.xlsx-eTable_3-Unnamed_22; jamanetwopen-e2345821-s002.xlsx-eTable_3-Unnamed_27

Genes (6): ARR3 CPSF1 DZIP1 P4HA2 SCO2 ZNF644
Column: jamanetwopen-e2345821-s002.xlsx-eTable_4-Unnamed_2

Genes (8): ADAMTS18 CNGB3 GRM6 LRIT3 MYOC RP1 VSX1 ZNF469
Column: jamanetwopen-e2345821-s002.xlsx-eTable_5-Unnamed_2

Genes (9): ABCC6 BBS1 BBS2 CBS COL18A1 COL2A1 MKKS MKS1 TYR
Column: jamanetwopen-e2345821-s002.xlsx-eTable_6-Unnamed_2

Genes (12): ARR3 CPSF1 CTSH DZIP1 LOXL3 NDUFAF7 P4HA2 PRIMPOL SCO2 SLC39A5 UNC5D ZNF644
Column: jamanetwopen-e2345821-s002.xlsx-eTable_7-Unnamed_1

Genes (19): ADAMTS18 BFSP2 CACNA1F CNGB3 CRYBA2 EPHA2 GPR179 KCNV2 LRIT3 LTBP2 MYOC OPN1LW OPTN P3H2 RP1 RPGR SLC24A1 VSX1 ZNF469
Column: jamanetwopen-e2345821-s002.xlsx-eTable_8-Unnamed_1

Genes (26): ABCC6 BBS1 BBS10 BBS12 BBS2 BBS4 BBS5 BBS7 BBS9 CEP290 COL11A1 COL18A1 COL2A1 COL4A3 COL9A1 COL9A2 FBN1 LRP2 MKKS MKS1 PAX2 SDCCAG8 SLITRK6 TMEM67 TYR WDPCP
Column: jamanetwopen-e2345821-s002.xlsx-eTable_9-Unnamed_1

Paper: PMC10692858
